Paper: PMC9271745 (part 10 of 11)
Source: Rummagene, which extracts columns of genes from supplementary tables. Genes are given as human symbols even where the study used another organism, and not in the table's order.

Column: Table_1.xlsx-HD-Unnamed_10
Caption: gene cluster containing the gene or process of interest can be extracted from the **Supplementary Data**  Click here for additional data file
Genes (332): ACVRL1, ADAM12, ADAM28, ADAMTS1, ADAMTS14, ADAMTS17, ADAMTS19, ADAMTS2, ADAMTS8, ADAMTS9, ADAMTSL1, ADTRP, AEBP1, AGRN, AHNAK, AHNAK2, ALCAM, ANGPT1, ANGPT2, ANGPTL2, ANO5, ANTXR1, ANTXR2, ANXA1, ANXA11, ANXA2, ANXA3, ANXA6, ARK2C, ASTL, B3GAT2, BMP1, BMP4, BMP5, BMP6, BMP7, BMPER, C10orf105, CASP7, CAV1, CCBE1, CCDC177, CCDC80, CD109, CD151, CD248, CD44, CDH11, CDH2, CHI3L1, CHP1, CHST13, CHST14, CHST15, CHST3, CHSY1, COL10A1, COL11A1, COL12A1, COL14A1, COL19A1, COL1A1, COL21A1, COL23A1, COL24A1, COL25A1, COL26A1, COL4A1, COL4A4, COL5A1, COL6A3, COL8A2, COL9A3, COLGALT1, CPNE3, CRTAP, CSRNP3, CUBN, CYB561D2, CYGB, CYYR1, DAG1, DCN, DDR2, DIP2A, DRP2, DSE, DTNA, DTNB, DUSP15, DYSF, EDIL3, EFEMP1, EGFR, ELN, EMILIN1, EMP1, EMP3, ENG, ERBB2, ERRFI1, F7, FAM43A, FBLN1, FBLN7, FBN1, FBN3, FGF10, FGF11, FGF2, FGF9, FGFR3, FGFR4, FGFRL1, FKBP10, FKRP, FLRT1, FLRT2, FLT1, FN1, FNDC5, FREM1, FRMD4B, FST, FSTL1, FSTL3, FSTL4, FSTL5, GAPDH, GDF11, GDF15, GDF6, GGCX, GLT8D2, GMPPB, GPC2, GPC3, GPC4, GPC6, GRAMD1C, GRB7, GREM1, GREM2, HAPLN1, HAPLN3, HAS2, HGF, HPX, HS6ST2, HTRA1, HYAL2, IGF1R, IGF2, IGFBP3, IGFBP5, INHA, ITGA1, ITGA10, ITGA11, ITGA4, ITGA5, ITGA6, ITGA9, ITGAV, ITGB1, ITGB4, ITGB5, ITGB8, JAM2, JAM3, KAZALD1, KCTD1, KDR, KLK5, KRT19, KRT5, KRT7, KRT83, LAMA1, LAMA2, LAMB2, LAMB3, LAMC1, LBP, LETMD1, LGALS1, LGALS3, LGALS8, LOX, LOXL1, LOXL2, LRG1, LRP1, LRP10, LRP2, LRP4, LTBP1, LYVE1, MATN2, MFAP2, MFAP3, MFAP4, MFAP5, MGAT4A, MGP, MMP14, MMP19, MMP2, MMP24, MMP9, MMRN2, MSLN, MSTN, MSTO1, MXRA8, MYOF, NBL1, NDST1, NDST2, NELL1, NHSL1, NID1, NID2, NPNT, OLFML3, P4HA1, P4HA2, PAPPA2, PARVA, PCOLCE, PDGFB, PDGFC, PDGFD, PDGFRB, PGF, PHEX, PLAU, PLAUR, PLOD1, PLOD2, PLOD3, PNMA3, POMGNT1, POSTN, PPIC, PRRG3, PRX, PTHLH, PTPRB, PYCR1, PYCR2, RHBDF2, S100A10, S100A11, S100A4, S100A6, SCGB3A1, SCUBE1, SDC1, SDC2, SDC4, SDCBP, SEMA5B, SERPINA5, SERPINB6, SERPINE1, SERPINF1, SERPINF2, SERPINH1, SGCD, SH3GLB2, SHISA4, SLC13A4, SLC22A17, SLC26A2, SLC2A10, SLC45A1, SMAD5, SMAD6, SMAD9, SMIM24, SMOC1, SMURF1, SNTB2, SOST, SP7, SPARC, SPON1, SPON2, SPP1, SSPN, STC2, STEAP4, SULF2, SUSD5, TFAP2B, TFPI, TGFB1, TGFB2, TGFB3, TGFBI, TGFBR2, TGFBR3, TGFBR3L, THBS1, THSD7A, TIMP1, TIMP3, TLL1, TLL2, TLN2, TM4SF1, TMBIM1, TMEM87B, TNFAIP6, TNFRSF11B, TNS3, TNXB, TOM1L2, TWSG1, VASN, VCAN, VIM, VKORC1L1, WFIKKN2, XPR1, ZAN, ZFYVE16, ZNF251, ZNF280B, ZNF697, ZNF764

Column: Table_1.xlsx-HD-Unnamed_11
Caption: gene cluster containing the gene or process of interest can be extracted from the **Supplementary Data**  Click here for additional data file
Genes (82): ADAR, APOBEC3G, ARIH1, BBOX1, BST2, CENPB, DTX3L, EPSTI1, FAM133B, GBP1, GBP2, HERC5, HERC6, IFI16, IFI27, IFIH1, IFIT1, IFIT2, IFIT3, IFITM1, IFITM2, IFITM3, IRF1, IRF2, IRF2BP2, IRF5, IRF7, KHNYN, LGALS3BP, LY6E, OAS1, OAS2, OAS3, OASL, PARP10, PARP11, PARP12, PARP14, PARP8, PARP9, PDXDC1, PGGHG, PLAC8, PLSCR1, PPM1B, PSMB8, RNF114, RNF213, RNF217, SAMD9, SAMD9L, SAMHD1, SERINC5, SLFN11, SLFN12, SP110, SPATS2L, SYNDIG1L, TRIM11, TRIM17, TRIM2, TRIM21, TRIM22, TRIM25, TRIM3, TRIM38, TRIM41, TRIM46, TRIM5, TRIM52, TRIM54, TRIM6, TRIM62, TRIM66, TRIM67, TRIM69, TRIM8, TRIM9, UBE2L6, VSTM2L, XAF1, ZC3HAV1

Column: Table_1.xlsx-HD-Unnamed_12
Caption: gene cluster containing the gene or process of interest can be extracted from the **Supplementary Data**  Click here for additional data file
Genes (717): ABCC12, ACBD7, ACTL6A, AEBP2, AHR, AJAP1, AJUBA, ALX4, AMN1, ANAPC15, ANAPC16, ANKRD22, ANKRD52, ANP32E, ARHGAP20, ARID5A, ARL4C, ARMC12, ARNT2, ASB1, ASB16, ASB4, ASB6, ASCL1, ASF1A, ASXL3, ATAD2, ATAT1, ATF1, ATF6, ATF7, ATM, ATOH7, ATOH8, ATRX, ATXN7, ATXN7L1, AURKC, BAALC, BACH1, BACH2, BARX1, BAZ2A, BCL11A, BCL6B, BCORL1, BEX2, BEX4, BEX5, BHLHE23, BHLHE40, BHLHE41, BMAL1, BNC1, BOC, BOD1L1, BRD8, BRD9, BRIP1, BRWD1, BRWD3, BST1, BTBD7, BTG2, BTRC, C9orf50, CAB39, CAMK1D, CAMK4, CAMTA2, CAND2, CBFA2T2, CBFA2T3, CBX7, CCDC33, CCNA1, CCNG1, CCNG2, CCNY, CDC14A, CDC25B, CDC26, CDCA5, CDCA7, CDK16, CDK2, CDK2AP1, CDKN1A, CDKN1C, CDKN2B, CDKN2C, CDKN2D, CDKN3, CEBPA, CEBPB, CEBPD, CEBPG, CENPV, CEP112, CHAF1A, CHD3, CHD7, CHEK1, CHEK2, CHRAC1, CIRSR, CKAP2, COMMD7, COPS7A, COPS8, CREB1, CREB3L1, CREBRF, CREM, CRY1, CRY2, CSNK1A1, CSNK1G2, CSRNP1, CTBP2, CTDSP1, CTDSP2, CTDSPL, CTTNBP2NL, CUL2, CUL4B, DACH1, DBF4, DBP, DCAF12, DCAF16, DCAF4, DCAF6, DCUN1D2, DCUN1D4, DDB1, DDIT4, DISP1, DLK2, DMRT2, DNA2, DNMT3A, DONSON, DPF1, DTL, DTX4, DUSP1, DUSP10, DUSP2, DUSP4, DUSP8, DYRK2, EFCAB13, EGFL7, EGLN1, EGR1, EID1, ELF1, ELF4, EMX2, EN1, ENHO, ERCC6L2, ETS1, ETS2, ETV5, EVC, EVC2, EYA1, EYA2, EZH2, FAM114A1, FAM181A, FAM181B, FAN1, FANCA, FANCD2, FANCE, FAXC, FBXL19, FBXL7, FBXO9, FCGBP, FEM1C, FEN1, FHL2, FLI1, FOSL1, FOSL2, FOXA1, FOXA3, FOXC1, FOXD1, FOXD2, FOXF1, FOXF2, FOXK1, FOXN3, FOXO1, FOXP2, FRMD6, FRYL, FSIP2, FZR1, GABPA, GADD45B, GAS1, GATA2, GATA3, GATA5, GLI1, GLI2, GLIS3, GMDS, GMNN, GPR161, GPRIN3, GSX1, GTF2E2, HAND1, HAND2, HDAC1, HDAC11, HDAC3, HDAC5, HDAC9, HES4, HES6, HES7, HHIP, HIC1, HIF1A, HIF3A, HINFP, HIPK3, HLF, HLTF, HLX, HMCN1, HMCN2, HMGA1, HMGA2, HMGN1, HMGN2, HMGN3, HMGN5, HMX1, HNF4A, HNMT, HOXA10, HOXA11, HOXA13, HOXA3, HOXA5, HOXA7, HOXA9, HOXB2, HOXB3, HOXB5, HOXB6, HOXB7, HOXB9, HOXC10, HOXC12, HOXC13, HOXC4, HOXC6, HOXC8, HOXD10, HOXD11, HOXD13, HOXD9, HUS1, ID1, ID3, ID4, ING4, INSM1, INSM2, IRX2, JADE2, JADE3, JARID2, JAZF1, JDP2, JUN, KAT2B, KDM3A, KDM4B, KDM4C, KDM5B, KIF7, KLF13, KLF15, KLF2, KLF3, KLF4, KLF5, KLF6, KLF7, KMT5A, KRT31, KRT84, KRT86, L3MBTL3, LATS1, LATS2, LBH, LCOR, LEF1, LEFTY1, LHX1, LHX5, LIG3, LIN28B, LMO1, LMO3, LMO4, LMX1B, LRRC41, LRRC58, LUZP2, LYG1, LYL1, LYRM9, MAB21L2, MAFF, MAGED1, MAGEL2, MAML2, MAMSTR, MAPK12, MAPKAPK2, MAX, MBD1, MBD2, MCF2L2, MCM4, MCM7, MCMBP, MDFI, MDFIC, MEAF6, MECOM, MEF2A, MEF2C, MEF2D, MEIS1, MEIS3, MFNG, MGA, MGMT, MIB1, MID1, MID2, MIXL1, MLLT11, MLLT3, MLX, MMEL1, MMRN1, MMS19, MMS22L, MNX1, MOB1A, MOB3A, MOB3C, MOB4, MORF4L2, MOV10, MPND, MPZL2, MSC, MSH4, MSI2, MSL1, MSX1, MTFR2, MTMR10, MXD1, MXI1, MYC, MYCN, MYOG, MYPOP, NACC2, NADK, NADSYN1, NAMPT, NEK2, NEURL1, NEUROG2, NFATC1, NFATC2, NFATC4, NHEJ1, NHLH2, NHLRC2, NINJ1, NIPBL, NKX6-1, NKX6-2, NLK, NMNAT2, NNMT, NOL4, NOTCH1, NOTCH2, NPAS3, NPAS4, NPPA, NR2C1, NR2E1, NR2F1, NR2F2, NR4A2, NUAK1, NUMBL, NUPR1, NUTM2A, OGG1, OGT, OLFML1, ONECUT2, OSR1, OSR2, OTP, OTUB1, OTUD3, OTUD5, OTX1, OXR1, P4HTM, PAX2, PAX3, PAX6, PAX8, PAX9, PBRM1, PBX3, PEA15, PER1, PHC3, PHF10, PHF19, PHF21A, PHF21B, PHF6, PHLDA3, PITX1, PITX2, PJA1, PLEKHB2, PLEKHF1, PML, PMP22, PMS2, POLA1, POLR2D, POU3F3, POU4F1, POU4F2, PPM1E, PPM1J, PPP6R2, PPP6R3, PRDM16, PRDM2, PRDM8, PRKD3, PRKX, PRMT6, PROM2, PRRG4, PRRX1, PRSS56, PSIP1, PSMD8, PSME3, PTCH1, PTPRE, PYGO1, QSOX1, RAD21, RAD52, RANBP17, RASGEF1B, RASL12, RASSF3, RASSF4, RASSF6, RASSF7, RASSF8, RBL1, RBM12, RCC1, RCOR2, RDM1, RERE, REST, RFC3, RGCC, RLIM, RNF10, RNF111, RNF181, RNF187, RNPEPL1, RPS6KA3, RPS6KA4, RREB1, RUNX1, RUNX1T1, SALL3, SAMD1, SAP25, SAP30, SAP30L, SAV1, SCML1, SCRN3, SCRT2, SETD5, SETD7, SGK1, SH2D5, SH3D19, SHOX2, SIM2, SIRPB2, SIRT1, SIRT5, SIRT7, SIX1, SIX2, SIX4, SIX5, SIX6, SKIL, SLC16A11, SLC16A14, SLC16A4, SLC23A2, SLC25A24, SLC2A14, SLC35E3, SLC7A14, SMARCA1, SMARCC1, SMARCD1, SMO, SMYD2, SMYD3, SNAI1, SNAI2, SNAPC1, SNAPC2, SOX1, SOX13, SOX15, SOX2, SOX21, SOX5, SOX9, SP1, SP140L, SP3, SPDEF, SPDYE3, SPRN, SPSB4, SRF, SRPX2, SSBP3, STAG2, STAMBPL1, STK25, STK3, STK38, STK38L, STOX1, SUV39H1, SYCP2, SYCP3, TAF3, TAF5, TAF8, TAF9B, TBL1X, TBL2, TBX1, TBX15, TBX3, TBX5, TCEAL1, TCEAL4, TCEAL5, TCEAL7, TCEAL8, TCF3, TCF7L1, TCF7L2, TDG, TEAD1, TEAD2, TEAD3, TEAD4, TERF2IP, TESC, TFAP2C, TFF3, TFPT, TGIF1, TGIF2, THAP2, TLE2, TLE3, TMEFF2, TMEM100, TMEM127, TMEM139, TMEM156, TMEM54, TNFAIP8, TOB2, TOPBP1, TOX, TP53, TP53BP2, TP53INP1, TRIB2, TRIM27, TRIM4, TRPC4AP, TRPS1, TSC22D3, TSHZ1, TSHZ3, TSKU, TSPAN6, TSPYL5, TTC34, TUSC2, TWIST1, TWIST2, TXNIP, UBB, UBE2E1, UBE2E3, UBE2F, UBE2G1, UBE2G2, UBE2J1, UBE2O, UHRF1, USP11, USP12, USP13, USP15, USP24, USP35, USP42, USP43, USP46, USP5, USP7, VENTX, VGLL3, VSX2, VWA5A, WDHD1, WDR48, WDR76, WDR88, WDTC1, WEE1, WFS1, WWC2, WWOX, WWTR1, YAP1, ZBTB10, ZBTB16, ZBTB20, ZBTB33, ZBTB38, ZBTB45, ZBTB7B, ZC3H7B, ZFHX4, ZFP28, ZHX3, ZIC1, ZIC2, ZIC3, ZIC5, ZMIZ1, ZMYND11, ZMYND8, ZNF143, ZNF217, ZNF24, ZNF395, ZNF420, ZNF467, ZNF512B, ZNF516, ZNF532, ZNF582, ZNF592, ZNF652, ZNF667, ZNF707, ZNF8, ZNF860, ZNF92, ZWILCH

Column: Table_1.xlsx-HD-Unnamed_13
Caption: gene cluster containing the gene or process of interest can be extracted from the **Supplementary Data**  Click here for additional data file
Genes (368): ACAP2, ACAP3, ACTR10, AFAP1L1, AGAP3, AGFG1, AGTPBP1, AMBRA1, AMIGO2, ANKFY1, ANKRD46, APPL2, ARF3, ARF5, ARL6IP6, ARL8A, ARMC1, ARRDC2, ARRDC4, ATG12, ATG4A, ATG9A, ATP12A, ATP6AP1, ATP6AP2, ATP6V0A1, ATP6V0A4, ATP6V0D1, ATP6V0E1, ATP6V0E2, ATP6V1B2, ATP6V1E1, ATP6V1F, ATP6V1G2, B9D1, BBS2, BLOC1S5, BNC2, BROX, C11orf87, C15orf40, C2CD2, C5orf63, CABLES2, CALCOCO2, CAPN7, CCDC125, CCDC50, CCDC69, CCDC8, CCPG1, CCSAP, CDHR1, CEP120, CEP135, CEP152, CEP164, CEP290, CEP350, CEP57, CFAP263, CHM, CHML, CHMP4B, CLASP2, CLCN4, CNTLN, COG1, COPG1, CPVL, CRB1, CRISPLD2, CTBS, CUX1, DBNDD1, DCTN1, DDRGK1, DENND1C, DENND2D, DENND4A, DENND5A, DHRS7B, DIRAS1, DMXL2, DNAH1, DNAH11, DNAH6, DNAL4, DNALI1, DNHD1, DRAM1, DRC4, DRC8, DUSP29, DYNC1H1, DYNC1I1, DYNC2LI1, DYNLL2, EFCAB6, EML2, ERAP2, ERGIC1, EXOC3L4, EYS, FAM174B, FAM177B, FAM180B, FIBP, FIGN, FNDC10, FOXJ1, FYCO1, GABARAPL1, GCC2, GDI1, GEM, GIMAP2, GJA1, GMCL1, GOLGA8B, GOLGB1, GORASP1, GRTP1, HACE1, HAUS2, HDHD2, HECTD2, HECW1, HECW2, HPS5, HPS6, IFT27, IFT52, IFT74, IGSF1, IMMP2L, KATNAL1, KATNAL2, KATNB1, KATNBL1, KCNJ13, KIF12, KIF1C, KIF21A, KIF21B, KIF26B, KIF3A, KIF3B, KIF3C, KIF9, KIFC2, KLC2, KLHL14, KLHL23, KLHL35, KTN1, LMAN2, LMAN2L, LRRC28, LRRC37B, LRRN3, MADD, MAP1A, MAP1LC3C, MAP7D2, MAPRE1, MCHR1, MCHR2, METTL4, MIOS, MKKS, MLN, MORN4, MVB12A, MYO5B, NALF1, NDE1, NDFIP1, NEDD1, NEDD4L, NEK9, NIN, NIPAL2, NIPAL3, NIPSNAP1, NKPD1, NR2E3, NUDCD3, NUP210L, NYAP1, NYAP2, PAFAH1B1, PBXIP1, PCYOX1L, PDZD8, PGBD2, PGBD5, PGPEP1L, PHLDB2, PI16, PITPNC1, PLBD1, PLEKHD1, PLIN3, POGK, POU6F1, PPA2, PPP1R14C, PRCC, PRR22, PSD4, PTPN21, RAB11FIP3, RAB11FIP4, RAB13, RAB15, RAB18, RAB1B, RAB20, RAB22A, RAB28, RAB30, RAB31, RAB32, RAB34, RAB35, RAB36, RAB38, RAB3IL1, RAB40A, RAB4A, RAB6B, RAB8B, RAB9A, RAB9B, RALGAPA2, RAP1GDS1, RAP2B, RAP2C, RASEF, RASGEF1A, RB1CC1, RBBP8NL, REP15, RFX2, RFX3, RFX4, RFX8, RHBDD1, RHEB, RHOBTB3, RIN2, RIN3, ROM1, RP2, RPE65, RPGR, RRAGA, RSPH14, RSPH4A, RUFY2, RUSC1, RUSC2, S100A16, SAMD11, SASS6, SCAF1, SCFD1, SCFD2, SCYL1, SEC11A, SEC22C, SEC24D, SECTM1, SERP2, SERPINA1, SESN1, SFXN1, SGSM1, SH3GLB1, SLAIN2, SLC16A12, SLC35F2, SLC38A10, SMCHD1, SNX1, SNX10, SP4, SPATA6, SPCS3, SPEF1, SPMIP4, SSTR3, ST7L, STK17B, STMN1, SURF4, SUSD4, SUSD6, SVEP1, SYS1, TBC1D13, TBC1D16, TBC1D20, TBC1D25, TBC1D2B, TBC1D30, TBC1D9, TBC1D9B, TCIRG1, TFEB, TGFBRAP1, TM9SF4, TMED10, TMED3, TMED4, TMED7, TMEM17, TMEM170A, TMEM175, TMEM196, TMEM229B, TMEM237, TMEM39A, TMEM51, TOPORS, TRAPPC6A, TRAPPC9, TRHDE, TTC23, TTC38, TTC8, TUBA1A, TUBA4A, TUBAL3, TUBB, TUBB2A, TUBB4A, TUBB6, TUBG1, TULP1, UBAP1, ULK2, UNC119B, URM1, VAC14, VASH1, VASH2, VMA22, VMP1, VPS18, VPS33B, VPS41, VPS4A, VPS53, VTA1, WDFY3, WDR86, WIPI2, WRAP73, YIPF5, ZNF175, ZNF445, ZNF528, ZNF557, ZNF558, ZNF69, ZNF786

Column: Table_1.xlsx-HD-Unnamed_14
Caption: gene cluster containing the gene or process of interest can be extracted from the **Supplementary Data**  Click here for additional data file
Genes (294): AARS2, AATF, ABCE1, ABCF1, ABCF3, ABTB1, ADA, ADAP1, ADAT1, ADAT2, AEN, ALKBH1, ANGEL2, ASMTL, ATAD3C, BCCIP, BICC1, BNIPL, BTF3, BTF3L4, BYSL, C18orf32, CAPRIN1, CARHSP1, CCNDBP1, CD302, CGGBP1, CISD3, CLEC18B, CLK1, CLK4, CMSS1, CNOT11, CNOT6L, CNOT9, CSNK1D, CYB561D1, DCP1A, DCP1B, DDX21, DDX24, DDX25, DDX3X, DDX42, DDX5, DDX59, DDX60L, DEDD, DHX15, DICER1, DOHH, DPH6, DQX1, EAF1, EEF1A1, EEF1A2, EEF1B2, EEF2, EFCC1, EIF2B2, EIF2B3, EIF2S3, EIF3E, EIF3M, EIF4B, EIF4E, EIF4E1B, EIF4G2, EIF4G3, EIF4H, ELAC2, ENDOV, EPCIP, ERI3, EXOSC2, EXOSC3, EXOSC6, FAM219A, FAM32A, FARSA, FARSB, FASTKD1, FBXL2, FN3K, GDPD5, GLE1, GPR146, GPR155, GPR160, GRSF1, GSPT1, HDDC2, HDGF, HEATR1, HNRNPC, HNRNPU, HSPBP1, HTATSF1, HUNK, ITPRIPL2, KHSRP, LARP4B, LARP6, LEPROT, LMBRD2, LRPPRC, LRRC49, LSM11, LSM14A, LSM14B, MAMDC2, MAS1, MDN1, MEIG1, METTL1, METTL15, METTL16, MEX3A, MEX3C, MEX3D, MKLN1, MKNK2, MNMIP1, MPHOSPH6, MRPL14, MRPL15, MRPL2, MRPL55, MRPL9, MTCL3, MTG2, MTURN, NAF1, NCBP1, NCLN, NLE1, NOC4L, NOL6, NOLC1, NOP2, NPM1, NPM2, NSG2, NSUN6, NT5DC1, NT5DC3, NUCLEOLIN, NUDT14, NUDT18, NUDT21, NUDT4, NUDT5, NXF1, NXT2, PABPC1, PABPC4, PAIP2B, PAPOLA, PARN, PATL1, PAXBP1, PCBP3, PCID2, PDCD11, PNRC1, POLDIP3, POLR1A, POP1, POP7, PPIE, PPP1R1C, PRMT8, PRRC2A, PTAR1, PTBP1, PTER, PUS10, RANBP3L, RBM47, REXO1, RIOK2, RNF14, RNMT, RPL10A, RPL12, RPL17, RPL21, RPL22L1, RPL35, RPL36A, RPL39, RPS10, RPS11, RPS12, RPS14, RPS15A, RPS18, RPS19, RPS24, RPS27A, RPS27L, RPS3, RPS4X, RPS6, RPS6KL1, RPS7, RRP12, RSL1D1, RSRC1, RTF1, RWDD2B, SANBR, SCARA3, SEC61A2, SERBP1, SERF2, SF3A1, SF3B1, SF3B3, SLU7, SMG9, SMN2, SMNDC1, SMU1, SNRNP35, SNRNP48, SNRPB2, SNRPN, SNX20, SON, SPIN1, SRP9, SRSF12, SRSF5, SUPT5H, SUSD1, SWT1, SYF2, SZRD1, TARBP1, TBL3, TCEA3, TCOF1, TCP11L1, TDRD3, TEP1, THADA, THG1L, THUMPD1, TIAL1, TMEM177, TMEM208, TMEM38A, TNPO1, TOB1, TOE1, TRMT44, TRMT6, TRMT61A, TRUB1, TRUB2, TSFM, TSLIG1, TSLIG2, TSR1, TTPAL, TUT1, TVP23A, UBL4A, URB1, USB1, UTP18, VPS13B, VRK3, WAC, WDR4, WDR47, WDR6, XRN2, XTBD1, YRDC, YTHDF1, YTHDF2, ZCCHC3, ZFP36, ZFP36L1, ZFP36L2, ZFR, ZMAT2, ZNF117, ZNF529, ZNF621, ZNHIT6, ZNRF2

Column: Table_1.xlsx-HD-Unnamed_16
Caption: gene cluster containing the gene or process of interest can be extracted from the **Supplementary Data**  Click here for additional data file
Genes (158): AAK1, ADIRF, ANXA7, AP1B1, AP1G1, AP2A1, AP2A2, AP2B1, AP2M1, AP3D1, AP3S1, ARCN1, ARFGAP1, ARFGEF1, ARL3, ARRB1, ASAP1, ASAP2, BCL2L13, BIN1, BSDC1, CD109, CHMP1B, CHMP2A, CHMP2B, CHMP4B, CHMP5, CHMP6, CLTA, CLTC, CLTCL1, COPB2, COPG1, COPZ1, CSTA, CSTB, CTSB, CTSD, DDAH1, DDAH2, DENND4B, DNM3, EHD4, EPS15, EXOC1, EXOC2, EXOC3, EXOC4, EXOC6B, EXOC7, EXOC8, FBXL16, FNBP1, GABARAPL2, GAK, GAPVD1, GDAP1L1, GDI1, GDI2, GM2A, GRIPAP1, HGS, IGF2R, IGFBP7, ITSN1, LAMP1, LAMP2, M6PR, MADD, MYO1C, MYO5A, NBAS, NCALD, NIPSNAP1, NPC2, NRBF2, PACSIN2, PACSIN3, PARK7, PCYOX1L, PICALM, PIK3R4, PLIN3, PLSCR3, PRRC2C, PSAP, PTGR3, QTRT1, RAB14, RAB1A, RAB21, RAB23, RAB27B, RAB5A, RAB5B, RAB8B, RABEP1, RALA, RALGAPA1, RALGAPB, RUNDC3A, SBF1, SCAMP1, SCARB2, SCFD1, SCYL1, SEC11A, SEC23A, SEC24C, SEC31A, SGIP1, SMAP1, SMAP2, SMPD3, SNAP23, SNX27, SNX32, SNX4, SNX5, SNX6, SPAST, STAM2, STX5, STX8, STXBP5L, TECPR1, TFRC, THYN1, TM9SF4, TMED10, TMED4, TMED5, TPD52, TPD52L2, TPP1, TRAPPC11, TRAPPC4, TRAPPC8, TUBA4A, UBQLN2, USP8, VAMP3, VPS11, VPS18, VPS33A, VPS35, VPS37B, VPS39, VPS41, VPS45, VPS50, VPS51, VPS52, VPS53, VPS8, VTA1, YBX3, ZNF365

Column: Table_1.xlsx-HD-Unnamed_17
Caption: gene cluster containing the gene or process of interest can be extracted from the **Supplementary Data**  Click here for additional data file
Genes (37): AFM, ANKMY2, APOA4, APOC3, APOD, ARMC8, BASP1, C1S, CLU, CNPY2, CNPY3, DBI, DGKZ, GID8, MARCKS, MARCKSL1, NENF, NMT1, ORM1, ORM2, PCYOX1, PGLYRP2, PLTP, PON1, PON2, PTGDS, RANBP9, RBP1, RDH11, RLBP1, SERPINA1, SERPINA3, TBCK, TRIM36, WDR26, WDR37, WDR47

Column: Table_1.xlsx-HD-Unnamed_18
Caption: gene cluster containing the gene or process of interest can be extracted from the **Supplementary Data**  Click here for additional data file
Genes (158): ACTR1B, ARL2, ARMC10, BAG3, BPNT1, BRD3, CACYBP, CANX, CAPG, CAPZA1, CAPZB, CCT6A, CDC37, CHN1, CLASP1, COL12A1, COL14A1, CRBN, CRYAB, CYLD, DCTN1, DDOST, DMXL2, DNAJA4, DNAJB2, DPY19L1, DYNC1H1, DYNC1I1, DYNC1I2, DYNC1LI1, DYNLRB1, EDF1, EMC1, FAF1, FAF2, FARP1, FKBP10, FKBP3, FN3K, FN3KRP, GALNT2, GANAB, HACE1, HNRNPCL1, HSP90AA1, HSP90AB1, HSPA2, HSPA4L, HSPB1, HSPB6, HSPH1, HTT, HYOU1, KATNAL1, KATNB1, KCMF1, KIF3A, KIF5A, KIF5B, KIF5C, KLC2, KLK6, LRRC59, MACF1, MAPRE1, MIB2, MOGS, MOSPD2, MTPN, MTUS2, NF1, NFIC, NPTX2, NSFL1C, NUCKS1, NUDC, NUMA1, OSBPL1A, P4HB, PCM1, PDCD5, PDIA4, PFDN1, PFDN2, PFDN4, PFDN5, PFDN6, PLAA, PPIB, PSMA1, PSMA7, PSMB1, PSMB2, PSMB7, PSMC3, PSMD10, PSMD12, PSMD13, PSMD2, PSMD4, PSMD5, PSMD7, PSME1, PSME2, PTGES3, PYCARD, RAB3GAP1, RAB3GAP2, RALYL, RCC2, RCN1, RCN2, RDH13, RNF123, ROGDI, RPN2, RRBP1, S100A1, S100A13, SCAMP3, SERPINB6, SERPINH1, SNCA, SSR1, ST13, STAT2, STIP1, STUB1, SUGT1, SVIP, TAB1, TBCA, TBCD, TBCE, TMEM245, TMX4, TPPP3, TSN, TSNAX, TTC1, UBB, UBE2L3, UBE3C, UBE4A, UBR3, UBR4, UBXN4, UCHL5, USP11, USP19, USP24, USP31, USP7, USP9X, VBP1, VPS13D, WDR44, WDR7

Column: Table_1.xlsx-HD-Unnamed_19
Caption: gene cluster containing the gene or process of interest can be extracted from the **Supplementary Data**  Click here for additional data file
Genes (101): ACAD9, AFG3L2, AIFM1, ATAD1, ATAD3A, ATP5F1A, ATP5F1B, ATP5PO, ATP6AP2, ATP6V1A, ATPAF1, CCDC136, CHCHD3, CLPX, COA6, COQ8A, COX20, COX7A2, COXFA4, DHRS7, DNAJC11, DNM1L, EXOG, FIS1, HEBP2, HINT1, HSPA9, HSPD1, IMMT, LHPP, LMBRD2, LONP1, LRPPRC, MCU, MFF, MFN2, MICU1, MICU3, MT-CO2, MT-ND5, MTX2, MTX3, NDUFA10, NDUFA11, NDUFA3, NDUFA9, NDUFAF1, NDUFAF3, NDUFAF4, NDUFAF7, NDUFB3, NDUFB8, NDUFC2, NDUFS1, NDUFS2, NDUFS3, NDUFS7, NDUFS8, NDUFV1, NMRAL1, OCIAD1, OPA1, PEX16, PEX19, PHB1, PHPT1, PMPCA, PMPCB, PNPT1, PPA1, PRDX3, SAMM50, SCO2, SDHA, SERPINI1, SLC16A7, SLC25A12, SLC25A3, SLC25A46, SLC25A5, SLIRP, SPATA20, STOML2, SUPV3L1, TACO1, TIMM44, TIMM8A, TMEM126A, TMEM38A, TMTC3, TOMM22, TOMM40, TUFM, UQCRC1, UQCRC2, UQCRFS1, VAT1, VDAC1, VMA21, YME1L1, ZNF428

Column: Table_1.xlsx-HD-Unnamed_20
Caption: gene cluster containing the gene or process of interest can be extracted from the **Supplementary Data**  Click here for additional data file
Genes (249): AASS, ABCB7, ABHD14B, ACAA1, ACAA2, ACACA, ACADVL, ACAT1, ACO1, ACO2, ACSL3, ACSL6, ACSS1, ADH5, ADSL, AGPAT1, AHCY, AK1, AK2, AK3, AKR1A1, AKR1B1, AKR7A2, ALAD, ALDH18A1, ALDH2, ALDH7A1, ALDH9A1, ALDOC, AMPD2, AMPD3, APMAP, ASL, ASNS, ASPA, ASPHD2, ASPNAT, ATIC, ATOX1, ATP2C1, BBOX1, BCAT1, BCKDHB, BDH2, BLVRA, BTD, CAD, CARM1, CBR1, CCS, CD38, CHDH, CIAPIN1, CKB, CLPTM1, CMPK2, CNDP2, CPNE1, CPT1A, CPT1C, CPT2, CRAT, CRYL1, CS, CYB5R2, CYB5R3, CYP2S1, DCTPP1, DDTL, DHRS1, DHRS11, DLAT, DLD, DNPEP, DNPH1, ECHDC1, ECHS1, ENO1, ENOPH1, ERAP1, ESD, ETFDH, FABP3, FABP5, FDFT1, FDXR, FECH, FH, FHIT, FOLH1, FTH1, FTL, G6PD, GAA, GALK1, GALM, GAPDH, GBP1, GCAT, GCLC, GK, GLO1, GLOD4, GLRX, GLRX5, GLS, GLS2, GLUD1, GLUL, GNPDA1, GPD1, GPD2, GRHPR, GSR, GSTM2, GSTO1, GSTP1, GYG1, HACD2, HADH, HADHA, HDDC2, HEBP1, HIBADH, HINT3, HK1, HK2, HMGA1, HMGCS1, HMOX2, HP1BP3, HSD17B10, HSD17B4, HYI, IBA57, IDH1, IDH2, IDH3B, ISCA1, ISOC1, LAP3, LDHA, LSS, LTA4H, MAN2C1, MAOB, MDH1, MGLL, MGST3, MIF, MMAA, MPI, MPST, MTAP, MTCL3, MTHFD1L, NADK2, NAGK, NAMPT, NFS1, NFXL1, NNT, NPEPL1, NT5C, NTPCR, NUDT14, NUDT16, NUDT4, NUDT5, OAT, OGDH, OGDHL, OXCT1, PADI2, PAICS, PC, PCBD1, PCK2, PCYT2, PDHB, PDHX, PDK3, PDP1, PDXK, PFKM, PFKP, PGAM2, PGK1, PGLS, PGM1, PGM3, PHGDH, PHYHD1, PKM, PLIN4, PMVK, POR, PPAT, PPOX, PRDX1, PRDX4, PRDX6, PREP, PRPS1, PSAT1, PTGR2, PXDN, PYCR2, PYGB, RILPL1, RNPEP, S100A16, SCP2, SELENBP1, SEPHS1, SERPINB1, SFXN1, SHMT2, SIAE, SIRT2, SIRT5, SLC25A1, SLC27A4, SLC30A9, SLC38A10, SLC39A10, SMS, SOD1, SORD, SPR, SRM, STS, SUCLA2, SUCLG1, TALDO1, TCEAL3, THNSL1, TKFC, TKT, TPBG, TXNDC17, TXNRD2, UFC1, UFM1, UGDH, UGP2, URM1, UROD, XPNPEP1

Column: Table_1.xlsx-HD-Unnamed_21
Caption: gene cluster containing the gene or process of interest can be extracted from the **Supplementary Data**  Click here for additional data file
Genes (96): AARS2, ASMTL, BOD1L1, BTF3L4, CARS2, CCDC124, CCDC22, CCDC47, CDC123, COMMD8, COMMD9, COPS7B, CTPS1, CTPS2, DAP3, DARS2, EARS2, EEF1B2, EEF1D, EFR3B, EIF1B, EIF2AK4, EIF2S1, EIF3CL, EIF3F, EIF3J, EIF4B, EIF5, ETF1, FARSA, FARSB, FTO, GCN1, GFM1, GNL1, GUF1, HARS2, HDDC3, HDHD2, HEATR1, HYCC2, IARS2, LARS2, LRBA, LRRC47, MDN1, METAP2, MRPL1, MRPL19, MRPL38, MRPL48, MRPL55, MRPS17, MRPS22, MRPS23, MRPS27, MRPS31, MRPS9, MYBBP1A, NAA10, NACA, NOC3L, NOLC1, NOP58, PA2G4, PAK1IP1, PDF, PITHD1, PLEC, PPP1R9A, RMND1, RPL17, RPL23A, RPL29, RPL31, RPL35, RPL36, RPLP0, RPLP2, RPS24, RPS27A, RPS6, RPS7, RRP12, RTCA, SBDS, SERBP1, SKIC3, SRP14, TCOF1, TRIM32, TSFM, TTC7B, WDR43, WSB2, YARS2

Column: Table_1.xlsx-HD-Unnamed_22
Caption: gene cluster containing the gene or process of interest can be extracted from the **Supplementary Data**  Click here for additional data file
Genes (306): ABCA2, ABR, ACTB, ACTN1, ACTN2, ACTN4, ADAM10, ADCY1, ADCY9, ADCYAP1R1, ADGRB1, ADORA1, AGK, AGRN, AGT, AHNAK, AIF1L, AKAP12, AKAP19, AKT3, ANKRD28, ANXA1, ANXA2, AQP1, ARHGAP1, ARHGAP44, ARHGDIA, ARHGDIB, ARHGEF2, ARHGEF7, ARPC5, ARPP19, ATP1A1, ATP2A2, BCAN, BRAF, C2CD2L, CA2, CALD1, CAMK4, CAMKK2, CAP2, CAPN2, CAPNS1, CD2AP, CD44, CD81, CD82, CD9, CDC42, CDC42BPB, CDC42EP1, CDC42EP4, CDH10, CDIPT, CDK5, CDKN1B, CDV3, CFL1, CIT, CLIC4, CNN3, CNNM1, COL1A1, COL1A2, COL3A1, CORO2B, COTL1, CPQ, CRK, CSRP1, CTNNA1, CTNNA2, CTNNB1, CTNND1, DAG1, DBN1, DFFA, DIRAS1, DIRAS2, DKK3, DOCK3, DPM1, DPYSL3, DPYSL4, EDIL3, EFNB1, ENPP2, ENSA, EPHB2, ERLIN2, ESRP1, ESYT1, ESYT2, EZR, FAM131B, FBLN1, FBN2, FERMT2, FGA, FGB, FGF1, FGG, FLNA, FLNB, FLNC, FLOT2, FMNL2, FN1, FSD1, GAB1, GALNT7, GIT1, GJA1, GLG1, GNA13, GNAI2, GNAO1, GNAQ, GNB1, GNB2, GNB5, GNG12, GNG5, GNG8, GOPC, GPC1, GPNMB, GPR158, GRB2, GSK3A, GSK3B, GSN, HMGB1, INPP4A, IQGAP1, ITGA7, ITGB1, ITPK1, ITPKB, ITPR1, JAM2, JPT1, JUP, KIAA0930, KIAA1217, KRT18, KRT8, LAMC1, LAMTOR1, LAMTOR2, LAMTOR5, LASP1, LCP1, LEFTY1, LEFTY2, LGALS1, LIMK1, LMNA, LPP, LZIC, MAGI3, MAP6D1, MAPK1, MAPK10, MAPK3, MAPK9, MCAM, MLC1, MOB4, MPRIP, MSN, MTDH, MYH11, MYL6, MYO1B, MYO6, NCK2, NCKIPSD, NCSTN, NDRG1, NES, NGEF, NHERF1, NHSL3, NRBP1, NRN1, OGT, OSBPL8, PAK2, PAPSS1, PBXIP1, PCYT1A, PDAP1, PDLIM5, PEA15, PEBP1, PFN1, PFN2, PI4KA, PIK3CA, PIK3CB, PIN1, PIP4K2B, PIP5K1C, PIR, PITPNM1, PITPNM2, PITPNM3, PLCB1, PLCD3, PLCL2, PLXDC2, PLXNA1, PLXNA4, PLXNB1, PODXL, POMGNT2, PPIA, PPM1B, PPM1E, PPM1H, PPME1, PPP1CA, PPP1CB, PPP1R14A, PPP1R14B, PPP1R2, PPP1R9B, PPP2CA, PPP2R1A, PPP2R5B, PPP6C, PRKAR1A, PRKAR1B, PRKCE, PRRT3, PTGFRN, PTK2B, PTPRE, QKI, RAP1A, RAP1GAP2, RAPGEF4, RASGRF1, RCAN1, RDX, RFTN1, RFTN2, RGS6, RGS7, RHOB, RHOG, ROCK2, RPTOR, RYR2, S100A6, S100A8, SACM1L, SCAI, SCRN1, SCRN3, SDC4, SEPTIN6, SH3BGRL3, SIRPA, SLC14A1, SLC44A2, SLC4A4, SORBS2, SPAG9, SPP1, SRGAP3, SRI, STK24, STMN1, STRN, SYNPO, TAGLN, TBC1D4, THUMPD1, TIAM1, TJP2, TLN1, TLN2, TMOD2, TNC, TPM3, TPM4, TRIM2, TRIO, TSC2, TSC22D4, TTC39C, TWF1, TWF2, VCAN, VCL, VIM, VTN, VWF, WASF2, WDR13, YWHAE, ZNF503, ZYX

Column: Table_1.xlsx-HD-Unnamed_23
Caption: gene cluster containing the gene or process of interest can be extracted from the **Supplementary Data**  Click here for additional data file
Genes (147): ADAR, ALYREF, ANP32A, ANP32B, API5, C11orf58, CD99, CELF2, CENPV, CETN2, CHD4, CHTOP, CNOT1, CORO2A, CPSF2, CSE1L, CSTF3, DAZAP1, DDX20, DDX46, DDX5, DEK, DHX15, DHX30, DHX9, ELAVL1, ELAVL2, ERH, EWSR1, FAM107B, FUS, GEMIN5, HCFC1, HDGF, HECTD4, HERC4, HMGN1, HMGN2, HNRNPA0, HNRNPA3, HNRNPAB, HNRNPDL, HNRNPH1, HNRNPH2, HNRNPK, HNRNPLL, HNRNPUL2, HTATSF1, ILF2, ILF3, IPO7, IPO9, KHDRBS3, KHSRP, KIAA1549L, KPNA4, LAS1L, LRWD1, LSM14A, LSM2, LSM3, LSM5, LSM7, MAP7D1, MATR3, MCM7, MOV10, MSH2, MSH6, MTA1, MTMR12, MYEF2, NAP1L1, NAP1L4, NOCT, NOVA1, NUDT21, NUP133, NUP155, NUP188, NUP210, NUP214, NUP43, NUTF2, PABPC1, PBLD, PCBP1, PCNP, PKIA, PKIG, PNISR, POLD1, PPM1L, PRKDC, PRMT5, PRMT8, PRPF8, PSIP1, PTBP1, PTMA, PTMS, RAN, RANBP3, RANBP6, RFC2, RFC4, RNASET2, RTRAF, SAFB, SEC13, SENP3, SET, SF1, SF3B3, SFPQ, SH3BGRL, SMC3, SNRNP200, SNRPD1, SON, SRSF1, SRSF2, SRSF3, SRSF6, STAG2, SUB1, SUGP2, SUMO3, SYNE1, TAF15, TCEA1, TMPO, TNPO2, TNPO3, TOP1, TOP2A, TOP2B, TPR, UBE2I, UPF1, WBP11, XPO1, XPO4, XRCC5, XRN2, YBX1, ZNF207

Column: Table_1.xlsx-HD-Unnamed_24
Caption: gene cluster containing the gene or process of interest can be extracted from the **Supplementary Data**  Click here for additional data file
Genes (149): ABCA8, ABHD11, ABHD6, ADAM11, ADAM23, ADGRL1, AMER2, ANKRD24, ANKS1B, APLP1, AQP4, ARHGAP26, ATL2, ATP1A3, ATP2B2, BCAS1, BSN, CABP1, CACNA1A, CACNG2, CADM4, CADPS, CADPS2, CALB2, CASKIN1, CCK, CCSAP, CHGA, CHGB, CLCC1, CMTM5, CNP, CNTFR, CNTN4, CNTNAP2, CNTNAP5, CPE, CPNE6, CTBP2, CYGB, DCLK1, DLG1, DLG3, DLG4, DLGAP1, DPYSL5, EFHD1, ELAVL3, ENPP6, EPB41L3, ERC2, ERMN, FABP7, FBXO41, FGF12, FHL1, GABBR1, GABBR2, GABRA1, GABRB2, GAD1, GAD2, GFAP, GLIPR2, GLTP, GPHN, GRIA3, GRIA4, GRIN1, GRIN2A, GRM3, GUCY1A2, HAPLN2, HEPACAM, ICA1, IQSEC3, KCNA2, KCNH1, KIAA0513, KIF1A, KNDC1, LGI1, LINGO1, LLGL1, LPCAT4, LRP4, MAP1B, MAP4, MAP6, MAP7, MARK1, MECP2, MOG, NBEA, NCAM2, NEO1, NFASC, NLGN2, NPY, NRXN1, NRXN3, OLFM1, OLFM3, OMG, OPALIN, PAFAH1B3, PALM, PAM, PCLO, PHYHIP, PICK1, PLEKHB1, PLLP, PLP1, PPFIA2, PPFIA3, PPP1R14C, PRUNE2, PTPRN, PTPRN2, PTPRS, PTPRT, PTPRZ1, REEP6, RIMS1, RPH3A, RTN4, RTN4IP1, S100B, SCG2, SCG3, SCN1A, SCN1B, SCN8A, SLC12A5, SLC24A2, SNAP25, SPTBN2, STXBP1, SYT12, SYT3, TCEAL6, TPPP, TRIM9, TSPAN7, TTYH3, UNC13A, UNC5A, VAT1L

Column: Table_1.xlsx-HD-Unnamed_25
Caption: gene cluster containing the gene or process of interest can be extracted from the **Supplementary Data**  Click here for additional data file
Genes (7): FLG2, KRT1, KRT10, KRT2, KRT3, KRT5, KRT73

Column: Table_1.xlsx-HD-Unnamed_27
Caption: gene cluster containing the gene or process of interest can be extracted from the **Supplementary Data**  Click here for additional data file
Genes (112): ABCA3, ACD, ADNP, AFF1, AFF3, AHDC1, AHRR, ANKRD11, ATAD2, ATP13A1, BNC1, CAMK4, CBX4, CBX5, CCND1, CCNF, CCNJL, CDC7, CDK2, CENPA, CETN1, CHKA, CHTF18, CINP, CSE1L, CTBP1, CYP51A1, DNAJB6, DNMT1, DNMT3B, E2F8, EMP3, ENDOV, ENOPH1, ERCC2, ERCC5, ERCC8, FANCA, FANCD2, FBRSL1, FSTL3, GPS2, HDAC4, HECA, HEXIM1, HIC1, HMGA2, HOXA13, HOXB7, HOXD11, IGF2BP3, INTS1, IPO8, KAT2A, KIF7, KPNA2, LMBR1, MAD1L1, MCM3AP, MCM5, MEIS1, MGMT, MLH3, MORN1, MPP3, MTA1, NCOR2, NFIA, NFIC, NR2F2, NSD1, NUMA1, NUP107, NUP153, NUP43, NUP50, OGG1, PBX3, PCGF3, PCSK7, PHF2, PHF21A, PKNOX1, PMF1, POLR2A, PPM1D, PRIMPOL, PRR14, RAD1, RARA, RB1, RBL1, RTEL1, SLC38A10, SP1, SPAG5, SUZ12, TAF1B, TDG, TERT, THRB, TK1, TNFRSF10C, TYW5, UGT3A1, UPP1, WDR7, XRCC1, XRCC2, YY1, ZBTB4, ZNF219

Column: Table_1.xlsx-HD-Unnamed_28
Caption: gene cluster containing the gene or process of interest can be extracted from the **Supplementary Data**  Click here for additional data file
Genes (51): ALAD, ANKS1A, BACE2, CLCC1, CLIC6, CSDE1, CYFIP1, DAZL, DCC, DDX6, DNAJC5G, EDC3, ERAP1, FAM9A, FKBP10, GABRG3, IK, IQCE, LSM10, LSM11, LSM7, LUC7L3, MAEL, MEST, MYRIP, NANOS1, PEG10, PEG3, PLAGL1, RBM42, RTL1, SEMA7A, SH3BGR, SHROOM2, SNRPB2, SNRPN, SYCP3, TBL2, TEKT1, TMEM42, TMEM9B, TRIO, TTYH3, U2AF1, UBE3B, UROD, ZC3H3, ZFP36, ZFP36L2, ZMYND15, ZNF76

Column: Table_1.xlsx-HD-Unnamed_29
Caption: gene cluster containing the gene or process of interest can be extracted from the **Supplementary Data**  Click here for additional data file
Genes (40): A4GALT, ACOT4, ACSF3, ACSS2, CA1, CA12, CBY2, CFAP263, CPT1A, CRTC1, DBT, DIP2C, FASN, GFOD1, HIBADH, HIVEP1, HK1, LCTL, MACROD1, NEU1, NMBR, NOSIP, PAOX, PDK1, PFKP, PPARGC1A, PRDM16, PRMT3, PRRG2, SDS, SIRT5, SLC16A3, SLC2A14, SORD, SPMIP4, SPTLC1, STK17A, TMEM165, TRIM42, UGCG

Column: Table_1.xlsx-HD-Unnamed_30
Caption: gene cluster containing the gene or process of interest can be extracted from the **Supplementary Data**  Click here for additional data file
Genes (68): ABR, ADAM23, AKT3, ARHGEF18, BCAP29, BCL2L10, BIRC2, BRD1, CACNG2, CARD11, CARD14, CDC37, CGN, CLCN6, CRKL, CSNK2B, CYCS, DLGAP2, DOK7, FASTKD5, GMFB, GNRH2, GRAP, GRIK1, IKBKB, IQSEC1, IRS2, ITFG2, LATS2, MCF2L, MEF2B, MEFV, MRAS, MYBL1, MYO16, N4BP2L1, NFATC1, NFKB2, NLRC5, NLRX1, NTRK3, PPP1CA, PPP2R2D, PPP2R5C, PPP3CA, PPP4R2, PRKCZ, PTPRA, RAF1, RAP1B, RASA2, RASA3, RASA4, RASSF5, RPS6KA2, RPTOR, SH3PXD2B, SHOC2, SMAP1, STK11, STK32C, SURF1, SYNGAP1, SYNJ2BP, TNFRSF11A, TRIR, TSC2, YWHAB
